Paper: PMC5463143
Gene lists read by software from the paper's tables and supplementary files (Rummagene). Names were converted to human gene symbols, whatever the organism studied; row order is not kept.

Column: 6752756.f2.docx-0-Gene_symbol
Genes (9): L1CAM, ICAM1, ACTB, SLC2A1, OCLN, VCAM1, CLDN5, ICAM2, TJP1

Column: 6752756.f2.docx-0-Protein_name
Genes (6): ACTB, ICAM1, OCLN, VCAM1, L1CAM, ICAM2
